Paper: PMC5486119
Gene lists read by software from the paper's tables and supplementary files (Rummagene). Names were converted to human gene symbols, whatever the organism studied; row order is not kept.

Column: ijms-18-01298.nxml--Proteins
Caption: the removal of candidate targets, the topological parameters of CHD CePIN were shown in **Table 4**  Topological parameters of CHD CePIN after candidate targets removalEDN1FGGSLC9A3STAT3KNG1JUNwithout removing
Genes (5): EDNRA, AGTR1, HMOX1, CDK2, EDNRB

Column: ijms-18-01298.nxml--Name
Genes (10): SLC9A3, TBXA2R, CCND1, F8, STAT3, KNG1, EDN1, F10, JUN, FGG

Column: ijms-18-01298.nxml--Removed_Node
Genes (6): FGG, KNG1, SLC9A3, EDN1, STAT3, JUN
